Paper: PMC11000440
Gene lists read by software from the paper's tables and supplementary files (Rummagene). Names were converted to human gene symbols, whatever the organism studied; row order is not kept.

Column: NIHMS1982184-supplement-suppl_figures.pdf-16-CAT
Genes (6): ATM, CAT, FLVCR2, GAA, SERPINA1, TSHZ1
